Paper: PMC6072145
Source: Rummagene, which extracts columns of genes from supplementary tables. Genes are given as human symbols even where the study used another organism, and not in the table's order.

Column: mmr-18-02-1311.nxml--A_Upregulated
Caption: the expression levels of ALDH8A1, CSF3R and CCR10 were consistent across the four datasets (**Table V**)  Shared differentially expressed genes among different datasetsGeneALDH8A1CSF3RCCR10B, Mortality-related differentially expressed genesEXTL2C11orf80HTRA1C, Recurrence-related differentially expressed genesMAP2K2MAF1
Genes (28): LY96, TNFAIP6, TNNT1, PLIN3, NINJ1, RPS27, FZD6, CD3D, MICU3, CFAP418, ATP6V0C, S100P, NCF4, NAMPT, CXCL1, G6PD, WBP2, NFIL3, RNASE2, STEAP4, RNF19B, RPL3, GCA, NDUFA12, ACSL1, PTGS2, MAP2K6, HCAR3

Column: mmr-18-02-1311.nxml--A_Differentially_expressed_genes_screened_in_four_datasets
Genes (8): TOP6BL, ALDH8A1, MAP2K2, CSF3R, CCR10, MAF1, HTRA1, EXTL2
